Paper: PMC5086603
Gene lists read by software from the paper's tables and supplementary files (Rummagene). Names were converted to human gene symbols, whatever the organism studied; row order is not kept.

Column: viruses-08-00267.nxml--Gene_Symbol
Caption: analyzed for the transcription of genes using an Affymetrix Human Gene 2.0 ST Array. **Table 1**  Up- and downregulated genes in A549/D3 cells compared to A549 cellsSDC2MAGEA6/3CA8RNA5SP216NLGN1CEACAM6miscellaneousCEACAM5TCN1EPCAM
Genes (7): SDC2, NLGN1, CA8, EPCAM, CEACAM6, CEACAM5, TCN1
